Paper: PMC9662911
Source: Rummagene, which extracts columns of genes from supplementary tables. Genes are given as human symbols even where the study used another organism, and not in the table's order.

Column: 5258.pdf-11-Unnamed_0
Genes (26): PIK3CA, RB1, TP53, ERBB2, BRCA2, DDR2, ESR1, CCND2, AR, SMAD4, FGFR2, ARID1A, MET, MYC, CDK4, NF1, MAP2K1, FGFR1, APC, CDK6, GNAS, BRAF, PDGFRA, KIT, KRAS, PTEN

Column: 5258.pdf-12-Unnamed_0
Genes (23): ERBB2, AR, NF1, APC, BRCA2, CTNNB1, CCNE1, RB1, MYC, KIT, FGFR2, PIK3CA, BRCA1, MET, PDGFRA, BRAF, SMAD4, CDK6, TP53, KRAS, ARID1A, MTOR, GNAS
